Paper: PMC9169227
Gene lists read by software from the paper's tables and supplementary files (Rummagene). Names were converted to human gene symbols, whatever the organism studied; row order is not kept.

Column: JCLA-36-e24467-s002.xlsx-Sheet1-immuneGene
Caption: lncRNAs have been discovered based on |correlation coefficient| >0.6 and p < 0.01. (Table **S1**)  Table S1  Click here for additional data file
Genes (123): VIPR1, IL10, CD4, RPS19, IL16, MS4A2, TRAT1, GPR65, TPD52, IL7R, MAFB, LCK, CD3E, FCGR3A, LILRB2, TCF12, IGSF6, DOCK2, PTPRC, TRAF6, CCL23, CTLA4, CIITA, POU2AF1, DCSTAMP, SNRK, RUNX1, WAS, AQP9, TRIM22, KIR2DL1, IRF8, BCL2, SEMA4D, CD79A, CTSS, IL6ST, FCGR1A, CD1D, CXCL13, SIRPG, PREX1, APOBEC3G, DPP8, SOCS5, SPI1, CCR5, NLRC3, TCF7, CCL19, NCF4, KMT2A, PAX5, APOA1, SCG2, LCP2, CXCR4, FCGR2B, FYB1, HELLS, NCK1, CMKLR1, CALCA, LST1, CD3D, IL7, CD40LG, SLA2, CCL5, POU2F2, IL15, CD28, NFAM1, ZAP70, GZMA, IL2RG, MAP4K1, SIT1, C5AR1, LAX1, CD22, ACIN1, CLEC7A, CD86, ACVR2A, ZNF675, TLR8, SEMA7A, MAP3K7, CD79B, PDCD1, CD2, DPP4, CCR4, INHBA, TREM2, RASGRP4, MS4A1, DEFB1, KAT8, NOTCH4, VTN, ZEB1, PSMB10, TLR4, CD34, CRTAM, TGFB2, LY86, CCL4, TNFRSF14, BST1, HDAC9, ZBTB16, HDAC4, MNX1, IRAG2, TLR7, ATP6V0A2, CCR2, APOA2, ITGB2, IL18BP

Column: JCLA-36-e24467.nxml--Immune_Gene
Caption: When smoking‐related LUAD was compared to normal tissues, 124 lncRNAs and 10**3**  Risk signature lncRNA‐related immune genesKMT2ASEMA7AVIPR1NOTCH4TGFB2DPP8TRAF6ZEB1ATP6V0A2ACVR2A
Genes (10): DPP8, KMT2A, TRAF6, ATP6V0A2, SEMA7A, NOTCH4, VIPR1, ACVR2A, ZEB1, TGFB2
